Paper: PMC3739694
Gene lists read by software from the paper's tables and supplementary files (Rummagene). Names were converted to human gene symbols, whatever the organism studied; row order is not kept.

Column: v1.xml-Table_4-Transcript
Genes (5): CXCL8, RECQL4, SLC30A1, FOSB, HMOX1
